Paper: PMC6527683 (part 1 of 12)
Gene lists read by software from the paper's tables and supplementary files (Rummagene). Names were converted to human gene symbols, whatever the organism studied; row order is not kept.

Column: 41467_2019_9773_MOESM19_ESM.xlsx-Supplementary_Dataset_16-Supplementary_Dataset_16_Predicted_regulatory_effects_of_genes_SR__Th1_cells_r2_0_5
Caption: Supplementary data 16
Genes (972): CHURC1, CHD7, ARID1B, TMEM106B, PELI1, PRDX2, RPL36AL, NOB1, CCDC97, ITPKB, SS18L2, CNOT2, SIRPG, SLC35A1, R3HCC1L, ALG10, SPHK1, CDKN2C, STK39, CHRNE, PCBP2, GPR12, FAM167A, FOXC1, SEL1L, TMPRSS3, KLF6, MYO1D, TAF6L, ZPR1, MRPS5, WDR83, FAM219B, TMEM161B, DNAJC16, MAPRE1, MAL, RALGPS2, TTC5, CSDE1, NEDD9, COL6A5, RBMS1, EDN2, INPP4A, EBLN1, FTCDNL1, TAOK1, RIN3, TMEM244, USP3, SELPLG, MPHOSPH8, FAM174A, KRTAP9-6, TCF15, GAS1, TMEM26, TMEM8B, ZNF197, MPI, NINJ2, NT5C2, LCE1F, CDC42SE2, RABGAP1L, IER5L, SIK3, LRRC8A, RBM33, SPOCK1, SGSM2, LMAN1L, CPEB4, LPL, ADAMTSL4, SLC18A1, PPM1K, ANKDD1A, CYP2C8, CPOX, OBSCN, DPP10, TFPI2, ZNF782, POLR2G, MED21, STN1, RIC3, COMMD3, PHC2, INA, XRCC6, ARL14EP, TSGA10, SUN5, ING3, TDRD3, SPAG1, TXN, RNF212B, PTPN11, CTSV, ELOVL5, CCDC196, CABCOCO1, JUNB, DDX51, CEBPA, STIMATE-MUSTN1, KIF2C, AP1AR, TOMM20L, LCE3E, SCMH1, IST1, SLC16A12, BBS4, SCARF2, CYP27C1, NQO1, NFATC1, RPP25L, ABHD5, KIAA0040, ATXN3, PCGF6, LIPG, RTBDN, VAV3, PDE4D, KDM3A, NAIF1, CNOT1, FLACC1, FAM20A, XRCC1, ZNF850, KRTAP1-5, SCN11A, HOOK2, DIPK1B, OPALIN, EGLN2, RNF41, SH3GLB2, DCTN3, PCF11, MED7, FOXF2, WDR64, SPTB, DLGAP4, C11orf91, ZNF652, SNCG, FNIP1, SYN2, SLC4A11, CYP2A6, PROC, CRLF3, TRAK2, LAT, MFF, IARS1, PSMD14, SREBF2, CEP120, SDHB, ARMC8, AGPAT4, GMIP, OR13A1, SPTLC1, WDR83OS, BCL2L13, FAM177A1, LCE3A, IKZF2, SYK, ATP6V1C1, TOX, RNLS, MPPED2, JPH3, PPHLN1, ENOX1, SLC9A4, ITGB1, ANKRD42, CD247, CPNE7, MAP4K5, SLC39A1, SLC37A2, GIMAP2, LZIC, PSEN2, RPS6KA5, DDHD1, IL18R1, ZCCHC14, TRAM1, GOLPH3L, AAR2, MACF1, STOML3, NMNAT1, TOPAZ1, LIPT2, ST6GAL1, STK38L, ARMH1, BLNK, SRXN1, ARHGAP26, RANBP6, TTC28, EIF2B3, MARK1, FCHSD2, IGFBP5, SERP1, TGFBR2, KRTAP17-1, PLCL2, USP15, PTEN, ITPKA, NT5DC2, AKIRIN2, MARVELD3, PRKCD, KLHL18, CADM1, MAFB, USP28, GEMIN2, SLC7A8, SCAP, SLC1A6, FBXW9, AGO2, RBPMS, PRXL2C, ZNF441, TEP1, BEST4, STXBP6, TSC22D2, TMPRSS11A, USP42, DNAJC1, CHIT1, KRTAP29-1, SNX14, AP1S3, COL11A1, PHYHD1, KRTAP2-1, PRDM1, CEP170, ITK, ALAS1, KLHL22, GCLC, SCYL2, PARP1, TBC1D10C, TUT7, SETBP1, TAF4, TG, UBE2J2, BOD1, TTC39B, PLCL1, ATAD5, IL6, KIAA1671, OR13J1, IGF2BP3, OR7A17, MCL1, POR, CD320, CHD2, EMX1, ISG20, KIF20B, ELAVL4, GDAP2, AIM2, PPP1R3A, TRUB1, GARIN3, KRTAP2-3, CERKL, SIGMAR1, ZDHHC2, KCNB2, SCAMP2, KRTAP9-9, LCE1E, PROSER3, IFI16, NCK2, PALM2AKAP2, ZBTB32, SLC7A10, QTMAN, CHAC1, WDR82, GNG7, TRIB1, SSBP3, C2orf69, PGAP1, SDF4, CCDC134, CROT, PLEKHG4B, STK31, PREX1, LCE2D, ARHGAP33, OXR1, RAB3GAP2, FOXO3, TNKS, C2CD4B, PRKD3, POU2AF1, KPRP, GJC2, DYM, TNFRSF13C, CHST1, CUX1, TMC2, MROH5, ZNF823, SUMF1, GRIK3, REEP4, HNRNPA3, ATG16L1, NFKB2, CHAT, SAV1, LHFPL6, CRISPLD2, FYCO1, OR7C2, VPS37A, ABTB3, TCF7L2, KPLCE, TRIP11, HSP90B1, ANKRD18B, EDNRA, ANKRD10, ZNF490, C1orf185, ATRN, CADM3, EEIG1, ENHO, SLX4IP, MGAT5, HINT2, TSPAN12, MCTP1, TMPRSS12, CSF3R, TPBGL, NPY, PIK3R1, UBE2G1, CD59, KCTD21, MAST1, GUK1, DMRT1, FRK, CD44, GIMAP6, HGSNAT, HNRNPUL1, TSPAN2, ANTXR2, EPS8L3, TSPOAP1, UBE2O, ZNF74, NRROS, FBXO31, CHCHD2, TBX4, SDAD1, RFT1, ANXA13, GLI2, COQ8B, ZCCHC4, SATB2, CSF1, MED13L, PSMC1, ANXA1, CYP1A2, MLLT10, NT5E, TNPO2, MYO5B, SCN1A, DNTT, CEP43, NUPR2, ACAN, VWA3B, SP5, IFNG, RPP14, DNAAF9, CHURC1-FNTB, USP12, GIMAP1, ABCA8, UBE2W, MGAT4A, TNFSF11, ZKSCAN7, LRRC20, ATP13A2, INSL4, SETDB1, ATRNL1, TIFA, ZNF114, LPIN3, ABHD6, FBLN5, VPS13A, FST, HAVCR2, ANKRD33B, KLF7, TTC21B, PSEN1, VIPR1, SETD2, KLHL29, C2orf66, ART3, ZMYND8, CNTFR, BCL2L14, ACSF3, RPRD2, ST6GALNAC4, STARD13, IGFLR1, IPO8, FSHB, DNAAF2, EP400, CNGA3, RDX, ZNF608, PTCH2, CNTN1, ADORA3, INSYN1, CSK, KLHL25, SPRED1, TBX18, ABCA9, LZTFL1, WWP2, MED15, LPCAT1, CREB1, ZSCAN20, CCDC150, SLC6A12, BRF1, FOXK2, TRAPPC6B, WBP1L, CARD8, TEF, PSPC1, DMRTA1, ERCC6, GADD45G, SMIM8, ENSA, PTPRC, CCT6A, SCAF11, FDX1, DNAJC13, RNASEH2A, CCND2, GAD1, CNOT7, DNMBP, GP1BA, NUMBL, KYNU, RNF19A, SLC39A10, ZZEF1, CLDN7, GPR15, NME9, UPK1A, POLD3, TMX3, CSNK1G3, RAPGEF6, FAF1, SGMS1, ZNF488, HECW2, AGBL4, EGFR, TLR9, ECRG4, COA5, XCL1, RORB, BUD13, CEMIP2, CTSS, IL33, NUP153, SPATA21, KIAA0319L, MAP3K9, CPLANE2, SIDT2, ALDH1L1, ABCC2, RPH3A, COMMD7, AKAP11, NEK1, ITPKC, NOX3, SPR, ATP10A, PHACTR1, PVALEF, LCE4A, DIP2B, ZNF510, MRPL55, SEC22C, MBD5, TBCE, VWA5B1, HHLA2, DOCK10, TRA2A, LMO1, KCNE3, TMEM98, INSL6, SDCCAG8, DCP1B, DIP2A, ARHGAP15, CTDNEP1, DPT, MTMR7, GATAD2B, TMPRSS11D, PAX7, SLK, KIF13A, KLF3, FBXO42, CORO1C, PKN2, CD47, CXCL10, ARID4A, TANK, POLE2, LIN37, TOP1, ARHGEF7, TTC7B, PMF1, NRAS, BLOC1S6, NFAT5, GATB, SLCO4C1, RNF216, KRTAP9-7, ATL1, PLEKHO2, SLC35F5, PHEX, CPLX3, IL18RAP, DDI2, SCTR, PBRM1, MTAP, RARS2, TOMM7, RELCH, GPC1, NIN, ST8SIA4, SNRPA, ARID3C, TBC1D14, PDCD11, ARAP1, GOT1, PDE4B, CA12, ARF1, LMO2, GRIA1, ATP11B, NRP1, CDH3, PARP11, LIN9, RBMS3, SYT10, ACAA2, TCAIM, SNCA, OSMR, NALCN, ATP6V1G3, KRTAP9-1, C1orf35, SMG6, SEC14L1, JAK2, MINK1, POLR2K, ERCC3, NRDE2, SLC12A7, B4GALT5, LCE3D, AKAP13, GET3, PMF1-BGLAP, NMUR2, FREM2, ACOT11, PWP1, ZNF445, SH3BP2, ASPG, CETN3, ZNF821, CCNH, TMEM179B, ANAPC4, FUT8, ITPR1, KCNK13, USP48, RFPL4B, ORC3, IQSEC1, IQGAP2, NOXRED1, UQCC6, NCOR2, CCDC12, FBXO45, SND1, NPFFR1, GIMAP1-GIMAP5, AP1G1, EIF2AK3, TWF2, TBC1D21, MARCKS, B3GALNT2, ITGAM, OTOS, CR1, PPM1M, GREB1L, SEC23A, GORASP1, NKX2-2, KCND3, VWA8, GNAQ, PRICKLE1, ATXN1L, STX2, CDH1, ADIRF, C1QTNF12, NDUFS5, NBEAL2, PCNX1, TOPBP1, CERS4, CDKN2A, PDK1, DIAPH3, MON2, IFNGR1, PHB1, STAU2, SPECC1, MIA, GTF3C3, GBF1, MAP1LC3B, GTF2E1, YAF2, ESCO1, FARS2, TGFB1, HIC1, KDM2A, TAT, NGF, NOVA1, WDR48, ELP6, BTBD19, KIF26A, MAP3K2, CXCR6, PARP2, IL36B, OXGR1, NIPBL, PPP4R1, CSGALNACT2, RGCC, TOB2, BCL2, LRIG1, LCP2, CRB1, GRPEL1, IFNAR1, RPL17-C18orf32, PUS1, INPP5D, NCOA3, MEIS2, ARID2, TF, PIEZO1, ANKRD30BL, ANXA8, IFT57, RASGEF1A, PFN1, NCOA2, TAB2, TEX26, STON2, STT3A, RAB38, FOCAD, KCNS1, BBS10, HTR3B, TDG, ETHE1, STXBP5L, CASP8, GATAD2A, ZCRB1, ACSM6, BEST2, MPO, DENND1B, IL11RA, SCG2, SSH2, CFAP53, CCDC102B, PHF5A, ATF7, TFAP4, ITCH, ST6GALNAC6, CACNA1C, FHIP1A, PHF23, KRTAP1-1, SPIDR, NAP1L1, PHKG1, PRKCH, ARHGEF19, DLL4, CERS3, SLC30A5, SRP54, PTPN23, EPC2, ABRA, NREP, ZNF791, UBE2E3, AMPD1, PSENEN, FRMD5, AUH, PXK, DNAI1, PTPA, ZHX3, RPAP1, SEMA4D, CPSF6, COX5A, PPP2R2A, NUP210L, ABHD17B, FAM241A, PIGN, INO80C, SFMBT1, EXO1, SYT4, CCDC122, TRIR, CYTH3, CR1L, DAZAP2, MRPS31, CSRNP1, TTC21A, GPC6, NKX2-3, PITX2, GLYCTK, EBF2, C4BPA, NMU, LRR1, AP1B1, GNA14, INSIG2, GTF2E2, TMCO5A, PRPSAP2, VAV2, CCR6, PREP, CHRNA2, ZDHHC7, C12orf71, ZC3H7B, RNF11, L3MBTL3, NCAN, COG6, PPP3CA, UBE4B, CNPY1, NACA2, ANKRD44, NUDT14, ITGA6, PLCG1, ARHGEF3, CD180, DHPS, TTC29, TMEM135, PSMA3, TDRD9, PHLPP2, STIMATE, BLTP3B, ACVR2A, ACOXL, MMRN1, SSH1, ABCA7, EN1, IWS1, GSAP, KRTAP3-2, AQP9, GXYLT1, SLC9A8, DENND4B, NKTR, ULK3, SLC25A44, CAPRIN2, RPS8, NR5A2, MAN2B1, VIPAS39, UCK2, EXOC2, NCOA6, DOK6, SUMF2, ALDH1A2, TENT5C, CASP10, GCG, DPP4, APOA1, KMT2B, ARAP2, STK4, TLR10, FRMD4A, HSPB6, PTPN1, CPED1, HNRNPA1L2, SLA, KLHL38, IL10RB, PI4K2B, CS, FCRLA, LRIG3, COX6B1, HIVEP3, TPD52L3, MBP, DEPTOR, SYT13, HES1, CFAP206, KRTAP9-2, KRT33A, STUM, UST, CFDP1, FBXO3, ATF1, MAML3, BAZ2B, PAX1, NAAA, PBX4, KCNMB4, KRTAP3-1, CTDP1, DIRAS2, TAMM41, SSH3, KANK1, MEF2C, COX7C, OASL, THSD7A

Column: 41467_2019_9773_MOESM30_ESM.xlsx-Supplementary_Dataset_27-Supplementary_Dataset_27_Predicted_regulatory_effects_of_genes_NR_Th17_cells_r2_0_5
Caption: Supplementary data 27
Genes (1016): SLC24A2, CCDC61, TECTA, NIPSNAP3A, ZNF737, NINJ1, SYNM, TYW3, FOXP4, LDAF1, FOXN2, GPR158, DCLK1, TTC27, ALK, FGF18, TJP2, C2orf68, BAZ1A, LAPTM5, MATN1, BIRC6, HMGN3, SUN1, ADAMTS2, SMYD2, SLC17A5, IL15, VIM, GABRB1, SLC35B4, GRK5, PTPRT, POU3F1, SYNJ2BP, SIRT1, CHST11, ARF3, CLDN5, TRPC1, AKR1B1, ZNF366, PPP1R21, PRKCA, CNPY4, UTP18, ARHGEF28, ENC1, EVA1A, COPRS, TAS2R7, NKX6-1, DHRS12, BTG3, GLTP, BLVRA, TMEM120B, PLS1, HDAC7, ZNF3, ATG4B, ARHGEF15, SCNN1G, ANXA1, ASB8, UTP6, GAD2, HEY1, MLLT3, WNT3A, TWF1, SLFN14, DUSP19, ATP7B, TIGD4, ARF1, FLCN, PARP8, EMC2, DPYSL5, KCNMA1, SREK1, CTBP2, GRIP1, PGBD2, PRDM6, MAF, ALKAL2, SYT4, H4C16, STRBP, COMMD6, TFAP2C, ELF2, CHRNA10, TSPAN14, COX10, ATIC, TAFA3, PAK4, EIPR1, METTL14, EMSY, ADAM20, DIS3L2, EVC2, TSNARE1, UQCRFS1, TRDMT1, SYNE2, GCLM, SMAD7, ZFAND4, SERPINB9, SLC7A1, UBE2V2, CLNK, SAFB, ZNF718, MRPS24, GSDMC, LAMTOR3, FSHR, ZHX1, PSTPIP1, HACL1, CLDN20, MAP10, CHD6, NCAM1, DAD1, PAQR3, LYG1, SIM1, MEX3B, SYNJ2BP-COX16, PRDM2, PLK2, NME1-NME2, DRC2, CAMK2D, LRRC8C, SKOR2, RPP30, ACP7, DCP2, CDH23, PLEKHF1, OTULINL, IFT54, ZAP70, SLC44A5, DDX60L, SRSF11, TPGS2, HSPB3, KCNQ1, TAAR8, TCF7L1, RGS10, ANK3, ZFYVE28, BRD10, PTCD2, ARL1, MBTD1, DNAH8, SYNE1, ASAP1, CLXN, ANXA4, PDE7A, GPR176, ADCY8, RARRES1, NOCT, RSPO1, FGD4, UNCX, SH3BP5L, QKI, POLR2M, OSBPL3, GRAMD4, ERAP1, GOLGA3, PUM2, FAM76A, CCDC69, KCNK12, CEACAM3, TAF6, ZBTB35, USP31, KIAA1328, CYP39A1, POU3F2, OTULIN, APMAP, CSGALNACT1, FBXL4, STPG2, SLC10A1, FLRT2, FAM204A, TAL2, TEX10, MAD2L1, TNIK, TMEM266, CA10, NPM1, BICD1, GUCA1A, TEAD1, MAPRE3, AQP11, HS3ST3B1, CTSC, SLC10A2, RNMT, PDE1A, MGST2, SHISA3, POP4, SERTM1, FBXO46, ZNF117, KIAA0825, ALX4, DDX60, CCDC39, NUP98, ABCA4, C11orf58, RDH13, YIPF4, EXOC4, RABGAP1, GABRA4, RELN, TLX3, CASP12, TRIM4, PRXL2A, GAK, MYO3B, RTN4, TBXT, MTHFD1L, TSC2, URGCP-MRPS24, CIROZ, G2E3, PHIP, ACADM, HTR7, UNC5CL, METTL6, CFAP144, AXIN2, AAK1, PDCL, DAPP1, CNGA4, COL25A1, STON1-GTF2A1L, UBE3C, MAP1B, ZNF770, PRKCB, CAPN8, ARL4A, MYL12B, CD180, ST8SIA3, C12orf75, RUNX1, ZNF641, NUP35, IRF2, BEGAIN, HSF2, AFF3, CHLSN, YIPF7, ST8SIA6, COX18, TPH2, TAF8, NEDD4, ZNRF2, TMBIM6, BDKRB2, MRPL19, KIAA1958, POU6F2, GDAP1, SLC31A1, AKAP1, MCU, SEC24D, PAX5, ART5, ADAMTS18, TMEM272, SLC14A1, PGPEP1L, CPA6, RB1CC1, DSCAML1, LGR6, RGS9, ZNF626, ANKLE2, ZSWIM6, OR52W1, PITPNC1, TIAM1, TRIM35, STX7, FHDC1, ROS1, MYO5A, NLRC3, PRDM5, VRTN, FAM163A, LRAT, TAAR6, LHX2, SPTY2D1, GRTP1, ATP8A2, AICDA, MCC, ANP32D, GRB14, ELOVL7, NUP205, FMNL2, ICA1, DAB1, PDGFD, EFNA5, RRM2, MRPL15, CPVL, WNK2, FIP1L1, RAI14, OPRK1, CEACAM5, NIPSNAP3B, GTPBP10, NR2F2, PLIN2, SPIC, PAK1, MOB3B, ACAP2, ANKRD13C, CDCA7, KDM2B, TARBP1, PLEKHA2, CHRNA6, CRNKL1, EIF3E, IGFL3, QPCTL, UTP11, VPS41, MRGPRX1, STX1A, EPHA4, BPNT2, CYS1, TAS2R8, TMPO, ZBTB26, SLC35F3, URGCP, DYNLRB2, THEMIS2, POT1, MTFR1, DNAJA2, NRG3, DIPK2A, LRRC32, NECTIN3, GIPR, FAXC, ZSCAN32, FAM107B, LRBA, CCDC91, MORN3, ARFIP1, RPL26, C12orf56, INPP4B, KHDRBS3, DESI2, PLET1, KCNH1, CDYL2, GJB5, CYFIP1, CAMK1G, SP3, EDAR, TMEM169, CASZ1, NRN1, C3AR1, TMEM117, SFRP1, CLEC4E, WDR25, FLT4, ANKRD33B, FXYD6-FXYD2, CIDEA, ADGRF4, TRPM1, PARVG, TRABD2B, NOAZFP, PRKAG2, PGLYRP1, GIT2, PTPRU, SETBP1, LHX5, ANKRD28, MED6, CLHC1, SNX29, PLXNA2, PPP1R8, GJD2, GRIN2B, SMIM21, NRP1, ACTBL2, SENP1, MYL12A, MCM7, HSDL2, FIG4, SAMD8, ELMOD1, NCR2, SYNRG, XKR8, INPP5A, TBL1XR1, CD200, NBEA, TMEM38B, GRIK4, GAS7, LILRB4, MYPOP, TMEM86A, NR4A2, AGFG2, PMEPA1, GPAM, SCAMP1, AP3D1, SYNDIG1L, NPC2, GAL3ST4, WARS1, SLC5A11, PTHLH, SLF2, DCBLD1, RIGI, TMEM267, BSPRY, RSU1, PBX3, SERPINB6, GEMIN5, CAV1, CHRNA7, RBM19, HEPHL1, PTCHD3, STX18, ARHGEF4, SLC25A47, ORAI1, SLC22A16, TUBB6, DAPK1, SLCO3A1, CRYZ, AGBL5, C16orf82, EHD3, C10orf105, MCPH1, SELENOP, AGTPBP1, MCHR1, L3MBTL2, USP47, PPFIA2, GPCPD1, MEX3C, IER3IP1, EMP1, NRG2, ELK4, NOA1, ZFAT, RNPEP, SOHLH2, MEAF6, BAAT, SMC5, AGAP1, ID4, OGFRL1, STC1, CD2AP, SDC3, OR4E2, SFXN4, CEP112, CELSR1, SMIM15, GNAL, POLR2B, SUV39H2, NEK6, FRMD4A, TSC22D2, TES, SIPA1L2, LILRB3, TNFRSF21, PHEX, CLDN12, BMP7, CCDC70, GJA1, UTP25, PAG1, GJC3, REV1, PXDC1, PRKACB, SOX12, UEVLD, NME2, CNTNAP2, ALG11, ERCC8, LHFPL2, MAGI3, GRHL1, POU1F1, NUCKS1, TPK1, PRR15, THSD1, RBFOX3, ONECUT2, METTL3, ADRA2A, CNOT4, ELP1, ZNF692, DCLK2, CCDC184, STX12, NRSN2, PGM1, TAS2R9, FKBP11, SAFB2, C9orf40, LYLDT1, CACNB3, EPHA7, MYO3A, SOX17, CFAP61, ITGB5, VPS37D, ZNF100, MB21D2, CHD8, ZSCAN21, ZNF451, GUCY2C, CYSLTR2, MKX, CACNA1E, ANKH, C11orf42, MLXIPL, AGT, ANK1, CHP2, BTBD2, ADAMTS17, FXN, HS3ST3A1, KRABD2, SYNDIG1, SOBP, HACD2, TUBE1, NKX2-6, NDUFAF2, DUSP5, CDK1, PRKACG, HK2, DRC9, EP300, USP39, SLC22A2, NCKAP1, NCKAP5L, UQCRC2, UPP1, ATP8A1, ADCY5, ARL4C, SORL1, TMEM229B, KCNIP3, CD96, PRKD1, ITGA9, CCL11, RAB23, XPOT, LRRC8B, GM2A, H3-5, TSG101, MPV17L, PTCH1, STMN4, HSPA14, SLC39A11, ADGRG6, MISFA, NOVA2, CACNA1B, FOXD3, TTC9, KIAA1586, C14orf132, TIMP3, ERV3-1, LTA4H, TDRD5, CEP41, EIF2AK4, MAST4, RESF1, ST8SIA5, SLFN12L, FHIP1B, CCDC185, BMERB1, ID2, ERAP2, UBL3, SMAD3, SEC31A, TMSB10, ACSS1, HECW1, CCDC38, FLT1, PARD3B, RORB, LRRC7, GRXCR1, RFXAP, ALG6, CNTN2, UGCG, TOX4, NECAP1, EIF3H, DNAJB6, LRATD1, MRPS28, KCNJ3, EIF5B, REST, PLEKHG7, SC5D, BTLA, AQR, LCTL, TRIO, CCN6, C6orf118, KLF4, CLIC5, TFAM, NUDT7, CAST, YBX3, KLF9, OR2Y1, ADPRHL1, IGF1R, ZBBX, C22orf23, RNF144B, GINS4, PTGES, DOCK4, DNAH14, LAMA3, OPN5, SLFN13, KLF11, COL6A3, B3GAT2, NAV2, C3orf49, GLCCI1, CDK18, LRFN2, ZNF618, CRACR2A, RGS3, COPS3, CEACAM7, CDK5RAP2, TTLL3, LRCH3, CAV2, ART1, CDNF, SNIP1, STAG3, TMEM127, DYM, HS3ST2, DNPEP, PPFIA1, SNX19, MBLAC1, BCL9, KATNAL2, SMAP1, UBFD1, APOH, LDHAL6A, RAD23B, COX19, TRERF1, SH3D19, MICAL1, MXD4, SAMD13, RND1, XDH, ZHX2, DNTTIP2, LACRT, IQCJ-SCHIP1, TNFRSF13B, MSH6, NCS1, COPS6, ZBTB43, TMEM245, ANKRD17, WT1, KCNF1, LYG2, ADAP1, TINCR, CYP2W1, ZBTB34, CEACAM6, IGSF21, TP53BP2, PIK3C2B, ELK3, ARB2A, SIX2, PDE10A, ODF4, XRCC5, KCMF1, ZFHX4, WDR7, SIGLEC15, SFTPB, CCKBR, SIX3, RC3H2, HSD17B7, MOCS1, SPP2, TMED7-TICAM2, KSR1, MEF2A, ZKSCAN1, BPTF, GNL2, DAP, CCBE1, IGFL4, INO80D, DDIT4L, CDO1, DCD, NPIPA7, PAPOLA, SMOC1, TCHP, HAPSTR1, CCL8, FGG, MOXD1, RCN2, RANGAP1, SH3BP4, EYA3, ZFAND2A, DNAH3, HS3ST4, ZNF85, MRPS35, ABCA12, COQ2, ZC3HC1, MAPKAP1, NBAS, ARHGAP17, TWIST2, SLC22A3, RPUSD3, SERINC1, TRAPPC14, CHMP2B, ATAD2, RHOBTB1, PTPN5, BICC1, TMEM184B, MYOCD, RPRD1B, SNX18, ERN2, CHFR, KAT2B, TBC1D22A, CAPN2, SYT14, CD82, DGUOK, ING5, NDUFAB1, EMB, PLPP4, CTTN, CDK6, BUD23, CD109, GOLGA7, MSI2, PTPRM, DNAJC30, C6orf132, BEND6, ISM1, FBXO28, KLF12, CIMIP1, PPIC, FRAS1, XKR6, PRMT8, FYN, PEX2, NFYA, SLC60A1, PLPPR1, AZGP1, NEK5, SPTLC3, SYNPO2, TMEM18, MYO16, SLC22A23, ZCCHC3, COPB2, CCL28, HERC4, NPBWR1, GPER1, FBXL17, TIAM2, TXNDC9, PIAS2, MFSD1, BAMBI, ARHGAP10, C1orf94, CELF4, MSANTD3, ROCK2, PRIM2, KCTD8, TET3, ZNF678, HMGCS1, AP4M1, ZNF92, GALNT18, TAFA4, SMAD6, GCOM1, LDLRAD4, ATG3, INTS6, TNFSF13B, RASGRP3, PRLHR, ARPC4-TTLL3, TMEM131, AJAP1, TMTC1, TP73, TTI1, RESP18, XYLT1, TRPM6, CNDP1, TRAP1, SH3BP5, FABP5, DUSP29, CNIH3, PAX2, CHN1, CHCHD10, IFI6, TBC1D4, COPS8, CREG2, MGARP, SHANK2, DENND4C, NANOS2, DCN, GRM5, STMN2, LTBP1, AMER3, EBF3, F13A1, SMNDC1, NEK3, GSG1L, KIT, PROX1, PREX2, MMP11, C7orf33, IFT38, SYN3, TFB1M, PTBP3, ALG10B, ZNF331, ANKFN1, EPB41L4B, OSBPL6, GRHL2, CCDC190, MYLK, VPS39, RGSL1, INTS10, PLAC8, CDK14, GHITM, TCF12, PTPN7, DNAJB14, COX16, KLHL2, APPL2, SLC45A3, PSMB7, KICS2, TOR1B, PLD6, SMIM19, MAFB, CUBN, ADAMTS20, VRK1, KAT6B, DTYMK

Column: 41467_2019_9773_MOESM12_ESM.xlsx-Supplementary_Dataset_9-Supplementary_Dataset_9_Predicted_regulatory_effects_of_genes_GW__Th17_cells_r2_0_5
Caption: Supplementary data 9
Genes (428): FLVCR2, TMEM39A, PXT1, EIF1AD, LRRC34, SLC9B2, ADO, KLF2, TOX2, CATSPERZ, AHI1, KCTD13, LY86, STAT4, NPPB, ERG, BATF, C11orf68, GNPDA1, PPM1F, PFDN4, TYMP, PLXNC1, JAK1, ACTN1, BCL6, BACH2, GSDMA, SLC25A19, IGSF23, SH2B3, GFI1, ZNF532, ANP32B, RPL5, KASH5, KCTD20, VANGL2, ZNF697, ZGPAT, TLCD3B, ARHGAP31, SPATC1, INAVA, KCNH8, PBXIP1, DKKL1, CMC1, CD37, UBASH3B, GGNBP2, PVR, FIMP1, MPHOSPH9, CD5L, CBLB, ACAD10, KPNB1, RCOR1, CCNE2, TRMT112, DOK6, PIGW, IRF8, DLEU7, CHST12, VCL, ALDOA, THEMIS, HBS1L, SOCS1, DOC2A, TNP2, LENEP, HOXA1, EPPK1, MYNN, ALDH2, MAPK1, CKS1B, SYDE2, TBKBP1, CTSH, CYP2R1, EFCAB13, OS9, FOSL1, DDB2, TNFSF14, PHACTR2, RGS1, CYP24A1, KRABD3, DIPK1A, MTF2, NCAPH2, TAGAP, RASGRF1, RNFT1, AGAP2, OGFOD2, GLB1, TMEM94, IQCB1, C1orf52, CD6, SLC12A5, TTC34, MAP3K14, IRF5, SP110, EIF3B, SLC34A1, IL2RA, EXTL2, SCNN1A, GPR65, CD28, RRAS2, MTRFR, GDPD3, IL22RA2, ZBTB8B, TXK, PSMC3, ABCB9, KMT5A, NDFIP1, SLAMF1, METTL1, ANKRD55, INSC, PLEC, ESRRA, CST6, PLAU, RAD51B, TMEM87B, IL7R, RBM17, RPS6KA4, IKZF3, CLTC, RILPL2, KLHDC7B, JADE2, TRIM14, LDLR, IDE, SCO2, RMI2, ZC3HAV1L, BCL9L, GRINA, MXD3, TGFBR3, PDE3B, BAD, ASF1A, ITSN2, LIMK2, ARL6IP4, RGS14, STK38, NPEPPS, LPP, MYB, PLCB3, C3, KIF21B, EVI5, MYO19, NR1D1, SLAMF7, CALCB, MPV17L2, SP140, MAF, RPL6, IQCJ-SCHIP1, FLAD1, RGS21, PITPNM2, VCAM1, IL20RA, TNFRSF1A, LCLAT1, PTPRK, ZNF746, CCR4, VEGFB, TBX21, MERTK, FAM167B, ACTRT3, ACTRT2, TIMMDC1, STAT3, TNFRSF25, CAVIN1, PRR5L, ACP2, DPH5, SBNO1, IL12A, CXXC4, MRPS7, MYBPC3, CD5, LBH, COPB1, MIF4GD, PSMA1, OLIG3, TM9SF2, GOLGB1, CDK4, CXCR4, FCRL2, ZBTB11, BATF3, FNDC1, RREB1, AMN, ZNHIT3, RAPH1, INTS8, ABI3BP, SPON1, NCOA1, CLCN6, SPEF2, ZPBP2, SMARCA4, ZFP36L1, CLEC16A, PDE4C, TRAF3, AFF1, MALT1, POU5F1B, NANS, TBX6, HHEX, PTPN11, SLC30A7, CSF2RB, BCAS1, SLC9B1, CD48, CAPSL, TEAD2, TET2, ELMO1, EOMES, NR1H3, DPY19L4, BRAP, PKIA, NCOA5, GRAP2, KIF11, DYNLRB2, GRB7, TOP3B, CYP27B1, DAB2, CD226, VMP1, MADD, PRM1, FOXP1, TNFAIP8, IFI30, PRDX5, DHRS11, TCF7, CENPO, RSPH3, TP53INP1, GATA3, CTLA4, TNFRSF14, HAAO, S1PR5, CUX2, FCRL4, DEXI, POGLUT1, LCK, HECTD4, NGRN, TEC, TSGA10IP, NAA25, SPRED2, CCDC88B, ORMDL3, PHGDH, B4GALNT1, GALC, SPMIP7, ADCY3, LMAN2, THSD7B, DRAP1, CD70, FAM76B, FRMD6, GNG2, PDE4A, BSDC1, AVIL, SLC2A4RG, GGA3, MRM1, BANF1, CIMAP1B, ZBTB38, FCRL3, PIK3R2, IFITM3, CD58, FAM184A, NLRC5, SYPL1, ZMIZ1, MAPK3, ZC3HAV1, TREH, YPEL1, RAB3A, LRRC31, UPK2, LEF1, TENT4A, EXOC6, EPS15L1, ZNF365, SART1, VDAC1, LRRIQ4, ALPK2, RUNX3, SLC6A16, CAMK2G, CD40, WWOX, EFEMP2, PUS10, PYGO2, RPL24, THRA, S1PR1, MCM9, CISD2, KCNK10, PLEK, DDX6, GRB2, GSDMB, FBXO48, REL, ETS1, RPS6KB1, TUBD1, IMPG2, PPP4C, ESPN, YPEL3, CARD11, TRIM71, LITAF, SENP7, ZFP36L2, TRAFD1, ZNF438, PTGER4, CD86, PHLDB1, MANBA, PARP10, CD69, CDK2AP1, MECOM, MMEL1, PHEX, CXCR5, SDK1, EEF1AKMT3, CTDSP2, ATXN2, SOX8, IKZF1, ZBTB7B, FUCA2, TNIP3, SHC1, TSEN54, CD200R1, FCRL1, PRXL2B, SATB1, NSL1, ETV7, SYF2, PPA2, UBE2D3, IQGAP1, TBC1D3G, ANAPC1, CHRNA9, NCF4, ARHGEF25, ALCAM, RASA2, SLAMF6, TSFM, KCP, MAST3, CLEC2D, RHOH, NPPA, ATXN1, KEAP1, PTRH2, SESN3, BCL10
